Paper: PMC4928854
Gene lists read by software from the paper's tables and supplementary files (Rummagene). Names were converted to human gene symbols, whatever the organism studied; row order is not kept.

Column: ppat.1005724.s018.xlsx-TABLE_S2-Unnamed_6
Caption: but shares 73.8% percent of its proteins with both species (Fig 7C, S1 Table, **S2 Table**)  Summary of N. displodere genes.(XLSX)  Click here for additional data file
Genes (509): UPF1 WDR82 ZMPSTE24 TCP1 CHEK1 CCNB1 PUS10 XPO1 TTK RPF2 PGM3 TIMM50 TARS1 YARS1 NSF RAB6A POLR2K PSMC6 SUGT1 UGP2 BLM NFYC EIF2S2 RUVBL2 KIF22 MOCS3 MCM7 DNM1L TAF7 DPH3 DGAT1 POLR2C SUPT4H1 ERO1A OTUB1 MYO5A PSMD3 NCBP2 DKC1 TPI1 ITFG1 RFC1 ANAPC10 DPAGT1 MLST8 POLA2 PSMD13 RPUSD2 GSR UFD1 DNAJC9 SPCS3 LSM1 PSMA5 ERCC1 KARS1 NUF2 TAF12 SMARCAL1 CCT8 ELP3 ELP4 ACACA PNO1 MUTYH PSMD2 NOP58 SUPT3H PSMD14 RRP36 NPLOC4 IMP3 ALG13 NAT10 WWP2 CKS1B G6PD YKT6 KAT2B LSM4 RAB11A MCM2 EIF4E MCM8 MSH2 XPA RRS1 PCYT1A TAF6 AGXT POLD1 VCP NDC80 POLR2F PIGV SET CTU1 UNG MPV17 SKP1 EXOSC3 ALG14 RACK1 TUBG1 BRF1 CETN3 NOL10 TGS1 POLR2G RNF121 E2F3 EIF5B PPP4C ALG1 DPH2 CCT6A UBE2G1 POLA1 STXBP1 CFL1 LSM2 RNMT CSTF2 PRKCD TRMT11 DCP2 RARS1 ALKBH8 RBBP4 PTH2 DDX47 ETF1 DVL1 PGD NARS1 DNAL4 POLR1E ANAPC11 POLR3H IDE PSMC4 DCAF13 ERCC2 DDX55 PIGB ACTR5 ERCC3 POLR2A DHX38 SRP19 EXOSC4 LAP3 EXOSC9 NSUN5 EXO1 SOD2 HUWE1 GTF2B NOB1 LCLAT1 CTDP1 POLR1C RIOK2 UAP1 POLR2H KAT5 PIGK RPF1 SSRP1 PES1 DARS1 EIF6 COPA GAR1 RHOA DDX6 PSMB2 EIF4A3 PRKX PSMC3IP SEC61B HSD17B12 SPCS1 TRMT1 PSMA7 HDAC3 RAD54B CPSF1 ARL5B URM1 RRM2 CHD7 PGLS SLC30A2 EIF1 RANBP1 FARSB MRE11 UBE2M DNA2 UBE2H SRPRA GTF2H5 POLR3K EMG1 TOP3A KTI12 COPB1 MAEA UBA3 GCLC ADAT2 CNOT9 PSMC2 HASPIN PTPA TRMT2A HIRA PSMA1 DDX49 MORF4L1 MED31 DDX19B NCAPH SELENOI CCT4 PIGW AURKA CCNH NOP10 INTS11 CNOT4 NSA2 TBL3 SUPT5H DNAJC2 CCT7 YWHAE EIF5 RAD52 POLD2 FDXR GNPNAT1 P4HB POLR2B RRM1 VARS1 DNAJC19 TAF8 TRMT10A ABCE1 HEMK2 RRP8 DNMBP A4GALT CPSF3 TAF9B PELO TASP1 TFDP1 EIF4G1 DDX5 PRUNE1 TAF2 WARS1 CDC23 SYVN1 TUBB LARS1 DCPS ATP13A1 UBE4B BMS1 RPLP1 GOLPH3 VPS45 PSMB5 EXOSC10 MCM4 FNTB UBE2A WDR46 RUVBL1 TUBGCP2 TAF5 PSMB4 XRN1 TSR1 SSPN DOHH EEF2 POP5 NAA20 IMP4 EIF2S3 SMC3 DIS3 BTAF1 TP53RK PPIB AARS1 INO80 KIF15 MNAT1 SEC63 RIOK1 DPH6 RPA1 SMC1A PSMB7 SEC61G PCNA SGK2 LSM7 EIF2A CPSF4 BRPF1 LMAN2 CCT3 DDX11 FNTA UBE3A RAB1A POLE RCL1 YEATS4 PSMD11 ELOC RNASEH2A PSMB1 PSMC1 EIF3I SNRPD2 COPB2 TAF13 POLR2D SNRNP200 RABGGTB DHX15 CNOT3 RANGAP1 POLR2E RAN FARSA IARS1 DPM1 GPD1 SBDS CNOT6 FEN1 BUD23 MUS81 ATM PUS3 DPH5 NMD3 NEDD8 CCT5 NHP2 PSMD1 PSMD4 UBA1 SPO11 SEC13 RPA2 TRMT61A CDC7 TRRAP NOTCH1 DDX3X TOP2A EXOSC1 USP7 CTDNEP1 XRN2 GAPDH GSK3B POLR3B LSM6 POLR3F CHAF1B ATR PSMA2 PIGL UTP6 KPNA2 MYB RNF5 ERCC4 CDIPT DDX54 KRR1 DDX18 RAD51 CDC20 PPP1R11 RAD50 TBP PSMC5 NOP56 EPRS1 MDN1 GINS2 PMS2 INO80C MCM3 DNAJC21 CPSF2 TAF10 PSMB6 CARS1 SEC61A1 SRP54 DDX10 ACP6 PIGO NPEPPS DHDDS ELP2 PSMB3 PSMD7 SKIC2 MAK16 PLAA KPNB1 CDC27 HSPA4 LSG1 MCM9 UBE2I NOP2 KAT7 PRPF8 FXN SMC4 SPAST EIF2S1 ALKBH1 SNU13 PDCD5 GTPBP4 TRMT5 SMC2 SLC35H1 ITPA CLP1 MSH6 POLR3A MCM5 EDF1 NUP155 MED6 UTP23 PSMD6 SEC62 PMPCB PPID PIGA HM13 NIP7 AP1B1 RTCB H2BC21 MRTO4 UTP11 SENP1 FCF1 FTSJ1 COPG1 ARFGAP1 OSGEP MBD5 RAE1 PDHA1 PLK1 CCT2 AOX1 LIG1 TSR3 MLH1 RBX1 ORC1 POLR2I CSNK2B TAF1 DHPS CDH1 PSMD12 EEF1A1 NAPA HARS1 TAF11 SEC24B BUD31 PDHB ARL2 MCM6 CNOT1 CDK7 AK6 CLEC14A POLR2L PSMA4 NSUN2 GPI POLR2J PSMA6 PSMC3 CDK2
